Source: Rummagene, which extracts columns of genes from supplementary tables. Genes are given as human symbols even where the study used another organism, and not in the table's order.

Genes (7): ANAPC7, COP1, FOXO3, GMDS, MFN2, PLXNB2, WDR37
Column: fphar-13-1010579.pdf-4-Parent_gene

Paper: PMC9729264
